Gene lists read by software from the paper's tables and supplementary files (Rummagene). Names were converted to human gene symbols, whatever the organism studied; row order is not kept.

Genes (10): HLA-DPB1 PTPRC HLA-DMB HLA-DRB1 HLA-DOA HLA-DPA1 HLA-DRA HLA-DQA1 HLA-DQB1 HLA-DRB5
Column: main.nxml--ENSEMBL_GENE_ID
Caption: among down-regulated genes could contribute to the increase in microglial motility on SPI-collagen substrate (**Table 4**)  Genes associated with the enriched KEGG signaling pathway of cell adhesion molecules (adjusted p-value 3.7E-4) that are significantly down-regulated in primary human microglia grown on SPI-collagen substrate. Posterior Probability of Equivalent Expression (PPEE) and Posterior Fold Change (PostFC) as calculated by EBSeq are shown for each differentially expressed gene. PPEE can be considered equivalent to the False Discovery Rate (FDR), with values less than 0.05 considered significantENSG00000081237ENSG00000179344ENSG00000196126ENSG00000204252ENSG00000196735ENSG00000198502ENSG00000231389ENSG00000204287ENSG00000242574ENSG00000223865

Paper: PMC9941947
